Gene lists read by software from the paper's tables and supplementary files (Rummagene). Names were converted to human gene symbols, whatever the organism studied; row order is not kept.

Genes (15): TUBA1A TUBA1B TUBA1C TUBA3C TUBA3D TUBA3E TUBA4A TUBA8 TUBAL3 TUBB TUBB1 TUBB2B TUBB3 TUBB4B TUBB6
Column: v1.xml-Table_I-Gene

Paper: PMC4039033
